Paper: PMC7064516
Gene lists read by software from the paper's tables and supplementary files (Rummagene). Names were converted to human gene symbols, whatever the organism studied; row order is not kept.

Column: 41598_2020_Article_61298.nxml--Gene
Caption: might have differences in vascular invasion from the 350 mutant genes of TCGA database, 17**2**  Vascular invasion-related genesTCGAAKAP6OBSCNTSC2LAMA1BIRC6DNAH5PKHD1KIAA1109DYNC1H1FCGBPFREM2PLXNA1MUC12BSNPLA2G4ALAMA2PTPRZ1CIT
Genes (18): FCGBP DYNC1H1 AKAP6 PTPRZ1 DNAH5 PLA2G4A LAMA2 PLXNA1 PKHD1 TSC2 BSN OBSCN MUC12 FREM2 BLTP1 BIRC6 CIT LAMA1
